Paper: PMC4407607
Gene lists read by software from the paper's tables and supplementary files (Rummagene). Names were converted to human gene symbols, whatever the organism studied; row order is not kept.

Column: jcmm0019-0371.nxml--Symbol
Caption: To assess the reliability of microarray results, we considered several genes (Table**3**)  Microarray data validation by qRT-PCRMicroarrayHIPK3EMP2THG1LILF3PLAURCSF2LRIG1LGALS3DKK1DNAJA1MYCBPPGK1NRASCYR61EDN1PDGFBB
Genes (19): ANKRD22 DAAM1 DKK1 DNAJA1 EMP2 GLS GOLGA4 HIPK3 HOMER1 ILF3 LSM14A MYCBP NAP1L1 NEURL3 PGK1 POLR3E THG1L TOP1MT YWHAH

Column: jcmm0019-0371.nxml--Gene
Genes (15): CCN1 CSF2 DKK1 DNAJA1 EDN1 EMP2 HIPK3 ILF3 LGALS3 LRIG1 MYCBP NRAS PGK1 PLAUR THG1L
